Paper: PMC12206628 (part 2 of 2)
Gene lists read by software from the paper's tables and supplementary files (Rummagene). Names were converted to human gene symbols, whatever the organism studied; row order is not kept.

Column: Table2.xlsx-LTBI_HC-gene_id
Genes (865): ZNF2 STAM TLR7 CCDC175 ZNF594 DOLPP1 NUP43 PLEKHD1 TCAF2 MSC PDK4 RGS3 STON2 CAVIN2 TDRD7 PTPRF ZNF585A FAXDC2 TMEM187 CMKLR1 THNSL1 BCL7A PANK1 SLC1A4 ADGRG3 WDR89 ARMC3 CD248 PCSK6 TINCR PARD3 RBBP5 TUBB2B SGO2 DERL3 TRIP11 PTGS1 TEN1 PDGFRA CD79A CMIP COL15A1 CISH FOSB S100PBP UTY AARS1 THRB C14orf119 TNFSF11 ITGA2B PDZK1 TSPAN9 CABP5 HSPH1 TAGAP DDN FGFBP3 MYORG SIK1 GADD45G CXCL3 JPT2 ARHGEF2 PIK3IP1 SPRY2 GP1BB PLVAP TNFRSF10A TNFSF4 AHSP SPOCD1 EEF1AKMT4 ZNF284 HBA1 THBS1 ITGB5 EPB42 MAFF LIMA1 LIPT2 PF4V1 NLRP2 NAA40 STIMATE-MUSTN1 GAL3ST2 DUSP19 CXCL2 OLFM2 CCR2 ZNF331 DIPK1B GFPT2 STIP1 FGD6 MTNAP1 BCL6 ZNF175 SEMA7A IGIP CCDC117 CPNE5 FRRS1 TNFRSF13C RIGI SYAP1 CFAP45 IRAK2 PROSER2 PDE2A FOXC1 PAQR8 CKLF-CMTM1 SYNM IVNS1ABP PELI2 ASB2 LRRIQ3 SH3TC2 SPARC PPIL1 PIMREG TASL NLRP6 RHOBTB1 GSC LFNG CCDC121 CHAC2 NHLRC4 CABP7 ZC3H12A RAB3A MTSS2 SELENBP1 GP9 CHMP7 PKIG F2RL3 MUC1 COQ5 JOSD1 NT5C3A IFNGR1 ABCD3 BAMBI MYLK CHST7 RNASEL ITPRIP POP1 HSPA1B ZC3HAV1L GRPEL2 LRRC73 ZNF551 IFITM10 SFN MON1A PPP1R14C CEMIP2 SPTB ANKRD34A SERPINB10 ABTB3 CTTN GFI1B GP6 ADAT3 SYT15 SH3BGRL2 FGFBP1 TIPE2 ATG9B CKS2 TENT4B ACOT13 CEP55 CRTAM PPAT SNAI3 SLC45A1 PAICS LRRC24 CD200R1 STON1 DBF4 EGR2 C9orf40 MGLL PET117 TREX2 GATA2 FSTL3 ZNF74 SNN TDRP EGR1 NR4A3 ZNF775 TRIM69 ARHGAP8 ADAMTS1 TMEM79 KCNK12 EBF1 SMKR1 NCR3LG1 UPK3BL2 TNFRSF13B P2RY12 DTNA IFFO2 EGR3 GIMAP6 LOC102724334 LOC102723996 SAMSN1 CMTM5 TNFAIP3 GATA6 KCTD21 OTUD7A PDE3A POU2AF1 RNF152 HBA2 SELENOI ILDR2 CCR5 JDP2 ADAMTS5 LYSET SNAI1 PLXNB3 HGD SEC14L5 PGBD2 APOBEC3D NEMP1 ENKUR SIRT4 PRSS35 P2RY10 FHL2 CX3CR1 OSGIN1 PDZK1IP1 SLC25A39 AR DEPDC7 TUBB2A ESCO2 SMCO4 TSPAN14 GDPGP1 ZFP2 ZNF397 GIMAP1 ITGB3 PREPL RNF208 TRMT1L FNTB DYNLT1 CASZ1 ERRFI1 AKAP19 SPDL1 CD180 TMEM14A GNG11 GOLPH3L ADNP2 H1-1 MEIS1 UBE2T PSD3 SLC25A37 TAMALIN PPID MYL4 TNFSF14 JAG1 FOSL2 PARD6G HTRA4 DARS2 TPPP HBM COPB2 TMEM121 HEMK2 COBLL1 PLPP7 NKAPL ASPM UPK3BL1 EREG GCLM TIGD7 DHRS9 WHRN DUSP2 USP28 HAMP NT5M TCP10L TAL1 UBTD2 GINS2 INTS13 MYCT1 ELL2 PLCH1 SLC22A23 MMACHC MAP3K8 ZNF541 METRNL CXCL16 RIMBP3C ABTB2 DENND2D SAC3D1 TMCC2 ARHGAP6 NLRC4 P2RY8 PLAU TMEM158 HUS1B RCVRN HLTF ETNK1 ZNF221 ZNF232 H4C1 SEPTIN5 SENP8 VPS37B TMSB4Y NET1 ZNF681 SLC4A1 BBS7 WNT5B MSRB3 AP1AR CDC20 RAB44 MAP1A DNAJC28 H3C12 FOS SMOX DNAAF10 PARS2 PEAR1 C17orf75 MPIG6B ZNF404 GPX3 TNNC2 ALKAL2 EPPK1 ZNF616 ZNF177 CCDC89 WNT11 RNF144B SLC23A3 LAMA5 MXI1 RND1 EMP1 MNDA CEBPB UHRF1 BPNT1 DHFR2 EGLN3 GCOM1 ZBED8L CALHM5 TMEM156 INKA1 ERLIN1 ZNF429 OSER1 CNTNAP2 MTFP1 VTA1 RPF2 CDKN1C SLC16A13 DLGAP5 BCL3 HSPA1A TGFB1I1 TFPI ABCC3 BUD13 LRIF1 PDE4B SNX18 USO1 CDKN1A MTERF3 ZNF28 FBXO48 HOXA5 ZBED8 RASSF8 C1orf198 KLF11 GALNT8 FAM124B PELI1 TEDC2 NRARP IFT27 POLH SNCA OXTR RIMBP3B VEPH1 BCL2L2-PABPN1 TREX1 TMEM132C ESRRA CASS4 PRR29 DES BEX3 WNK4 FANCE C20orf204 MN1 OLIG1 AVPI1 ZKSCAN3 PAX5 GEMIN5 IGF2BP3 DDIAS CREM ANKRD37 ERMN RGS6 MTCP1 CXCR3 TMEM35B SELP PRKAR2B CRACD GMPR DCPH1 JCHAIN NAT14 ZW10 RGS14 CLU PTAFR POLR2J2 PDGFB AQP10 ELF3 MMD KCND3 SLC71A1 TRIM10 TP53INP2 CA2 EPAS1 ANKRD9 NUDT9 HBB CHST8 GAS2L1 ASAP2 LTBP1 KIR2DL1 LZTS3 TRIM58 LRIG1 GART IRF4 JMY MRPL10 EXD2 KIF18B LSR FBXL12 CCNF TENT5C TICRR LAYN CCL3L3 TLCD4-RWDD3 PIERCE1 PRR5-ARHGAP8 STBD1 SLC9A5 SPDYA LOC128706665 BMP6 C17orf100 TRIM56 PF4 DCANP1 RBM12 STK38 KHDC4 NR4A2 DUSP8 MYEOV SMIM1 H2AJ EHHADH BTLA ABLIM3 PDP1 LPL HPDL PEX11A SUCNR1 GCSAM AVPR1A MAT2A SH2D3C ARL4D ZNF610 ZNF784 H2BC12L PTPRO TMEM169 PBX1 CCR4 IGLL5 UPB1 RNF138 YPEL4 ZNF250 RPP40 PANX2 NFE2L2 SERTAD2 CLEC1B HSD17B7 IRS2 PIM1 ELF2 AJUBA ICOSLG SYTL4 KRABD2 FAM43A CCNB1 FPR3 TSPAN18 SOX6 YBX3 SLC16A6 DUSP4 SPDEF CIRBP MKKS U2AF1L4 IRS1 PCYT1B MGAT4A IL17C PLEKHA6 GPR150 PIK3R4 ANK1 SERPINB2 MANEA FMN1 APH1B FBLN5 TMEM250 AKR7A3 C1orf116 DAXX SQLE KIR2DL4 NPR2 EPHB3 LGALSL MAP3K7CL CALCB GDPD3 RAD52 TMED7-TICAM2 HMMR SLCO4C1 MRM1 P2RY1 PPBP CLDN5 PEG10 SGK1 ENC1 NAPEPLD KLF4 CTDSPL ZNF35 EME1 DBT SLA2 FUT7 IFNG ZSCAN20 H2AC15 GIMAP8 ZNF366 NFS1 YES1 PTCRA ZNF780A NUDT7 CNBD2 IFIT1B SACK1D DNASE1 FKRP PRAG1 RAB7B PTPRB PMP22 SEC14L2 MED18 KRT86 QNG1 ZNF16 BATF PIGV CCDC116 PLEKHO2 DYNLL1 GPR68 NUDCD1 CETN3 P2RY2 XCL1 PDE5A ESAM TRAPPC3L ZNF473 TAS2R30 AOC2 POLR2J3 RAD51 TMEM119 PROK2 CACNA2D3 CHRM4 NCAPG TMCC3 PXDC1 CABP4 BEND2 LY6G6F MARCHF10 SLC6A4 SLAMF8 VIL1 TUBA8 ZNF132 C9orf153 NFIX MARCHF3 AREG MOSPD2 PROS1 TMEM229B CCDC28B SIRAL1 PHOSPHO1 DRC5 C16orf46 TMEM40 TTC7B AP1M2 SPTSSB CDC25A NEURL2 RMI1 CYB5D1 ZNF425 PAAF1 PLA2G4A FBXO33 FPGT BUB1 GP1BA KIF23 CHCHD4 H4C14 ELOVL7 ALAS2 NOC3L TREML1 OPA3 ZNF727 RIMBP3 PDE7B SPC25 DNASE1L2 TMEM184C TICAM2 GAPT S1PR3 TOB2 B3GNT7 TUT1 DDR1 OR2W3 METTL13 MGME1 LEPROTL1 GPRASP1 PTP4A3 PSAT1 ZNF485 DUSP6 CD55 ZNF628 STEAP4 ZNF704 NDUFAF1 TRIM36 TMEM41B DEGS2 RSPH4A HEMGN RASD1 USP51 GREM2 APAF1 PIGU DUSP16 NRGN NEK2 VIT ALOX12 GNAI1 ADM5 TNFSF9 CXCR4 MED11 TCERG1L IFNL1 DNM3 ARHGEF10 EOLA2 GFM2 TNS1 PTPN6 SLFN14 ADGRD1 GPR34 TFAP2E EGF CFL2 SLC6A8 FGF9 GPR82 ZDBF2 MRPS31 MYADM H3-5 MAL CENPQ RAP1GAP ZNF607 MTURN NR4A1 PIK3R1 SMAD6 NAMPT CLIC5 POGLUT2 ACKR3 LOC102724428 TRARG1 ASTL RTP5 XK EGFL7 SPX FAM167A H2AC12 MFAP3L PER1 PEX39 CTTNBP2NL DDIT4 CDKN2B RUNDC3A HGF GATA1 RAB39A SMIM5 SLC7A5 UBXN8 CBX4 PDE4D SIGLEC9 NAP1L5 CSTF2 RIMOC1 SSTR3 ZBED4 NTRK1 TPBGL ZSWIM3 KRCC1 PTGDR2 TRMT5 PPP1R16B NUDT11 TNFRSF9 E2F7 ZMYND10 H2BC10 JPH4 PFKFB3 TUBB1 IL12A SPRY1 ADAMTS6 SLC22A16 ZNF285 C18orf54 IDH1 CEP19 CTLA4 FRMD6 NMNAT1 EIF4EBP3 ANKRD54 CNR2 RBM38 H3C10 B4GALNT3 ZNF772 LACTB2 OSBP2 PDCD1 TLCD4 HBD PDGFA ZFAND2A TCEAL9 AUTS2 TBC1D2B THAP8 ZNF322 DMTN ITGA10 CBY1 GPR146

Column: Table2.xlsx-LTBI_HC-gene_name
Genes (860): GCSAM PSD3 CNTNAP2 GNG11 ZNF727 GINS2 ASB2 ARMC3 TREX2 SPTSSB TNFRSF13C EEF1AKMT4 ITPRIP DYNLL1 MAT2A H3C12 AUTS2 NR4A3 ALOX12 KIF18B ANKRD34A TRIM10 GADD45G C18orf54 ZNF2 SPC25 FGF9 SLC16A13 EHHADH LRIF1 TTC7B PF4 SPRY1 CHMP7 CLDN5 MOSPD2 SLFN14 GPR146 TBC1D2B CD79A JDP2 ZNF594 CREM RAB39A TRMT1L MYORG RIMOC1 PRR29 LGALSL MYADM NT5M TP53INP2 DCPH1 ADGRG3 HBD B3GNT7 H1-1 TAMALIN SH3TC2 FGFBP3 FOSB ASPM SPDYA PDP1 SOX6 MFAP3L RIMBP3C BUD13 TMEM40 HPDL SELENBP1 ESCO2 UHRF1 PPAT APH1B FOXC1 CCDC121 ZNF28 FAM43A KRCC1 SNAI3 CTTN SLA2 CHST7 TMCC3 NLRP2 CD55 NFS1 ZNF331 ZKSCAN3 SYT15 FPR3 MTSS2 PET117 MRM1 NAMPT SLC7A5 RNF138 B4GALNT3 SLC6A4 SNX18 PTAFR PDE4B NEMP1 ZW10 SLC71A1 SMOX OXTR GP9 SGK1 CHRM4 PRAG1 SUCNR1 STAM EIF4EBP3 ZNF322 CYB5D1 JPT2 UBTD2 ZSWIM3 SLC25A37 RND1 GNAI1 KCTD21 CEP19 HGD PLCH1 THNSL1 DEGS2 MN1 C17orf75 ZNF177 SIGLEC9 TDRP KCNK12 PDE7B NOC3L BCL2L2-PABPN1 MSC TMEM229B ENC1 CEBPB TMEM79 PIGV IRAK2 BCL6 PLXNB3 SEC14L2 NKAPL ZNF541 MAP1A HUS1B H2AJ EREG ZC3HAV1L RIMBP3 PAICS IFITM10 MTFP1 CDKN1A ZFP2 MYCT1 NEK2 MMACHC IGIP OSGIN1 P2RY2 ZBED4 NAPEPLD CLU RHOBTB1 CCDC175 MAP3K8 PLPP7 PIGU ANKRD37 MANEA SOD2 LAMA5 CMIP TAS2R30 FANCE PREPL ZNF616 P2RY1 PEAR1 ANKRD9 HEMGN MTCP1 GIMAP8 CCDC117 PARS2 C1orf198 TEN1 PDE2A PDE4D PKIG NFE2L2 ZNF775 OSER1 MKKS TRIM56 STBD1 TCEAL9 SMKR1 ALKAL2 CMKLR1 PLEKHA6 ASTL MYEOV DUSP6 HBB RNF152 FAM124B PTGDR2 TUBB1 TMEM156 ZNF285 RPP40 ADM5 CASS4 PIERCE1 AP1M2 CCNF SAC3D1 PPP1R16B VPS37B SERTAD2 RUNDC3A RASSF8 RAD52 CXCR4 FBLN5 JCHAIN DBT CACNA2D3 HBM MXI1 CXCL3 C9orf40 EGR3 TMEM169 TMEM119 H4C1 LEPROTL1 DDIT4 GAL3ST2 CFAP45 ANKRD54 MAL SIK1 RAP1GAP TENT5C CDKN1C CCNB1 EOLA2 SLC22A23 CKLF-CMTM1 TOB2 ZNF250 RMI1 PAAF1 DHRS9 SEPTIN5 FBXO48 PCYT1B SEC14L5 PTPRO PTPRF DLGAP5 PDZK1IP1 CENPQ BMP6 TPBGL DTNA SPRY2 TUBB2B DARS2 ATG9B INTS13 NMNAT1 ITGB3 RBM38 GP1BB ADNP2 AOC2 CAVIN2 BCL7A NUDT7 ESAM GDPD3 CABP4 ESRRA F2RL3 ELF3 TCERG1L ASAP2 GPR34 PPP1R14C EGR1 PEX11A CDC20 AR TRIM69 MAP3K7CL LRRC73 DOLPP1 FMN1 DMTN RGS6 GPR68 ZNF772 ABTB3 TRIP11 RSPH4A TNFRSF13B STEAP4 CALHM5 MEIS1 MGAT4A CD248 ZNF610 ZNF425 LPL RBM12 ABTB2 ZNF35 KHDC4 GP6 RNF144B PROS1 SPOCD1 IFFO2 TNFSF14 PTCRA HSPA1B ZNF221 EBF1 TUBA8 HSPH1 QNG1 KRABD2 PELI1 FAM167A TMEM187 GFM2 PANX2 IFIT1B H3C10 DES PHOSPHO1 FOSL2 CNBD2 ABLIM3 IL17C OR2W3 ZNF607 CCR5 FBXO33 P2RY10 CTDSPL WHRN ZNF784 COQ5 SIRAL1 METTL13 SYTL4 IRS2 FNTB EPB42 FGD6 GREM2 SLC45A1 DUSP2 TREX1 TMED7-TICAM2 MRPS31 DCANP1 CHCHD4 TMEM35B PFKFB3 TLR7 TMCC2 COL15A1 SEMA7A PAX5 EPAS1 SMIM5 YES1 BCL3 PGBD2 TMEM14A SQLE GATA2 PELI2 NR4A1 GMPR RIGI TNFRSF10A SENP8 UTY HSD17B7 LACTB2 UBXN8 NCR3LG1 ZNF551 ETNK1 CCDC116 GATA1 NLRC4 CABP7 POLR2J3 UPB1 KIF23 ARHGAP6 CRTAM ZNF681 POGLUT2 NRARP EGFL7 IRF4 ARL4D RGS3 SLC1A4 ELF2 GDPGP1 NCAPG EMP1 GIMAP1 PSAT1 HLTF AP1AR TMEM41B RAB3A ITGB5 AREG PAQR8 MGME1 S100PBP STIP1 OPA3 PANK1 FKRP TSPAN14 ZNF704 TUBB2A CABP5 NHLRC4 ADAMTS6 ERMN IFNGR1 IGLL5 NAA40 IGF2BP3 PDE3A PEX39 AKR7A3 MAFF ZFAND2A SLC22A16 LTBP1 HMMR UBE2T TRMT5 MNDA BBS7 BEX3 LIMA1 CPNE5 LFNG GCOM1 PPID CKS2 VTA1 HBA1 NAP1L5 TNFSF4 POP1 WNK4 TINCR PDCD1 H4C14 MUC1 C16orf46 ZNF132 KLF11 WDR89 PLAU SLCO4C1 TASL METRNL OLIG1 ZNF780A SPDEF U2AF1L4 DEPDC7 GEMIN5 PIM1 BPNT1 AQP10 KLF4 FSTL3 CTLA4 SELENOI PCSK6 HSPA1A NAT14 ADAMTS5 RNASEL ZNF585A SLC23A3 POLR2J2 ARHGEF2 DUSP19 DIPK1B TREML1 DDR1 FOS RPF2 SMIM1 CETN3 EGR2 LRIG1 CALCB EGLN3 PPBP RTP5 TICRR BEND2 VIT ZBED8 SPARC SLC6A8 C14orf119 CNR2 CFL2 RAD51 ZNF404 H2AC12 IL12A SLC16A6 CMTM5 AVPI1 TSPAN18 LYSET TIGD7 TNS1 MTURN FRRS1 ADGRD1 RIMBP3B TAGAP TCAF2 TNNC2 CDC25A IFNL1 ABCD3 IVNS1ABP ELL2 CD200R1 NEURL2 HOMEZ MTERF3 PLVAP GFI1B AHSP GCLM ENKUR TMEM132C POU2AF1 SPTB ZBED8L PDGFA SAMSN1 GRPEL2 PDGFRA DUSP16 IRS1 PARD6G TIPE2 ZNF429 LRRC24 TMEM184C TRAPPC3L KIR2DL1 CX3CR1 RAB44 ADAMTS1 PER1 TMEM121 ADAT3 KIR2DL4 ZNF16 SERPINB10 TMSB4Y DNASE1 GFPT2 USO1 WNT5B NT5C3A RBBP5 CA2 IFT27 PDE5A ZNF485 DHFR2 P2RY12 MSRB3 VEPH1 CLEC1B ABCC3 DDN APAF1 GPR150 TMEM158 HEMK2 SLC25A39 NPR2 BTLA OLFM2 E2F7 ZNF284 LZTS3 GP1BA BATF EXD2 MYLK TNFRSF9 CCDC89 PLA2G4A ATXN7 RNF208 SFN SIRT4 SYAP1 POLH TCP10L TRIM58 STK38 SACK1D STON2 PTP4A3 CHAC2 HBA2 NLRP6 CXCL16 IFNG TFPI HTRA4 ZNF366 GOLPH3L TAL1 APOBEC3D PMP22 COPB2 NTRK1 ERRFI1 ZSCAN20 P2RY8 RCVRN WNT11 EME1 DBF4 NET1 PRSS35 ITGA2B H2AC15 PDK4 DNM3 USP51 JAG1 DYNLT1 SH2D3C PIK3R4 IDH1 KCND3 SMAD6 FAXDC2 SNAI1 ZMYND10 NUDT11 THAP8 PRKAR2B CASZ1 COBLL1 GATA6 DERL3 TSPAN9 SGO2 ANK1 MED11 ELOVL7 TNFSF9 SLAMF8 CCL3L1 SPX ILDR2 MMD NUDT9 TNFAIP3 TGFB1I1 CXCL2 VIL1 DDIAS GART ZNF232 MPIG6B CTTNBP2NL USP28 YBX3 TMEM250 TLCD4-RWDD3 MTNAP1 FGFBP1 SLC9A5 XCL1 ZNF397 PEG10 OSBP2 CCR2 TUT1 TRARG1 ITGA10 PXDC1 CIRBP FUT7 ZC3H12A CEMIP2 AVPR1A TICAM2 UPK3BL1 TRIM36 JOSD1 STON1 MON1A TPPP CBY1 FHL2 FPGT CISH LSR ERLIN1 PLEKHO2 SMCO4 KRT86 GALNT8 MED18 GPRASP1 JPH4 GPR82 CXCR3 EGF AARS1 DAXX STIMATE-MUSTN1 CEP55 GSC SLC4A1 CDKN2B EPPK1 H3-5 NFIX RGS14 THRB PRR5-ARHGAP8 CBX4 DRC5 ICOSLG NR4A2 SPDL1 MRPL10 H2BC12L SERPINB2 PDGFB NDUFAF1 FBXL12 C17orf100 OTUD7A PTPRB THBS1 SH3BGRL2 PLEKHD1 TFAP2E ARHGEF10 C1orf116 LAYN TNFSF11 MGLL YPEL4 LY6G6F SYNM CCR4 EPHB3 INKA1 AKAP19 PF4V1 NUP43 TENT4B DNAAF10 ACKR3 PTPN6 GAPT PPIL1 PBX1 BUB1 DNASE1L2 TEDC2 CD180 HAMP AJUBA PIMREG SNCA DUSP4 SELP ALAS2 ZDBF2 HGF C9orf153 ZNF628 ZNF473 S1PR3 GPX3 RAB7B CRACD PIK3IP1 PROSER2 RASD1 DUSP8 TLCD4 GIMAP6 DENND2D PARD3 LRRIQ3 ZNF74 FRMD6 CHST8 HOXA5 PIK3R1 CCDC28B TDRD7 BAMBI LIPT2 NUDCD1 ACOT13 SSTR3 GAS2L1 JMY CLIC5 C20orf204 SNN DNAJC28 PDZK1 MYL4 ZNF175 PROK2 XK NRGN ARHGAP8 PTGS1 CSTF2

Column: Table3.xlsx-Sheet1-gene_id
Genes (430): EPB41L4A PTPN13 RASD1 METTL1 NCF1 RAB39A PCDHGB6 TYRO3 DTL FOXD1 RNF157 HHAT BCAT1 ADD2 SORT1 E2F2 ISG15 C1QB NCS1 CCR1 CASTOR2 CEACAM1 ALPK2 BACE2 DEFA3 SLC14A2 SLC4A10 RUMY2 PCDHGB3 E2F7 AKAP5 KCNMB4 CDKN3 HOXC4 USP6NL HES4 ZBTB46 PLK1 B3GALT2 PARVA LTK PCDH1 LILRA4 IL5RA ASPM DNAH10 CLEC12B MZB1 RTKN2 FABP5 PPP1R14A TCEA3 MOCS1 TICAM2 ROBO1 IFI44L CKAP2L CLEC4C CCR5 ENC1 SPON1 ALS2CL CELSR1 AURKB TMEM51 FLVCR2 AQP3 LHFPL2 HSPA2 TXNDC5 EDA CMTM8 ERMN STAT1 PLOD1 H4C16 WDR86 VWF PDE9A IGFBP3 CENPA DTX1 EPHA1 FHIP1A C1QA SIPA1L2 WASF1 SCD ME1 KCNK5 BIK SCN9A KIF3C GPER1 RETREG1 GPA33 COBLL1 IL23A ECHDC3 PCDHGB5 SECTM1 MYOF FOXM1 NT5E SHCBP1 DAB2IP CR1 CD28 APOBEC3A RAB15 IGLL5 HID1 DNPH1 COL24A1 ZWINT CACNA1I TYMP B3GNT8 SH3RF1 CDC45 IGFBP4 GPR15 CENPM SATB2 AIF1 TRPC3 AVPI1 LRFN2 SPRY1 DPP4 KIF14 GASK1B SLC1A7 FAM81A DENND5B DIAPH3 ALPK1 PDCD1 IL17RE IFI27 PIMREG DEPP1 TP63 POLQ TSPAN13 MYO3B NT5DC2 DLL1 IL23R VSIG1 CREB5 H2AC14 MYC NELL2 PCDHGA10 KCNA2 TENM1 TTK H1-5 MAFB TMEM121 CDCA2 EFNA5 CDH23 MND1 CFAP97D2 UBE2C ALCAM RHPN1 TMEM119 TMEM144 DLGAP5 ITM2C FLT4 C1orf116 DKK3 FCER2 NECTIN1 RCAN3 ACSL6 CENPW BLK DHRS9 TNS4 CD27 KCNJ2 MRAS NBEA IL4I1 CCNB2 GPR153 IFI6 NPDC1 SOCS3 KREMEN1 MARCHF1 P3H3 ABCG1 DGKH GPR183 CD40LG COLGALT2 TRIP13 HPDL NUSAP1 GBP1 AIM2 PTP4A3 FSBP GNB4 SLC8A1 SPC24 CXCL10 CCNE1 KIR3DL2 LPCAT2 GOLM1 ADAM12 MS4A4A RASGRF2 APOL4 CCRL2 KIF18B TPX2 OBSCN P2RY14 AUNIP CRABP2 HEY2 EPS8 LARGE1 PARS2 ROR2 FCRL5 OAS3 BUB1B TNFRSF13B MTHFD1L CASP5 CCR7 CAMK4 NINL H2AC13 IL7R TANC1 CDH2 ACVR1C ARHGEF28 H3C8 DSC2 COL4A2 SCN8A FHAD1 IL3RA P2RX5 REEP2 ZNF492 ESR1 SLCO4A1 CDCA5 KCNJ15 ACE CARMIL1 COL5A1 UGGT2 H4C15 RUNX2 SH2D1B PTGS2 ANKRD22 SCART1 MAST1 KLHL14 TRPM4 CCR6 HASPIN MAL C2 SORCS2 GAS6 DUSP16 AGMAT REM2 CTSL CALHM6 H2AC16 SERPING1 SIGLEC11 MCC CXCR6 PCDHGA6 TPD52L1 HOXC5 PHLDA3 SLC2A5 MYO10 RMI2 ASTL HJURP PLA2G4C SCML1 THBD MMP9 FPR2 IL2RA MEGF6 POU2AF1 CDC20 FMNL2 TNFRSF17 TOP2A SYNGR3 RRAGD CHRM4 KIF5C TRAT1 MPPED2 TSPAN15 CXXC4 MGAT3 MCAM H3C14 SIGLEC6 MPO MYBL2 TM4SF19 PAWR PLEKHA7 CD19 BLNK HAPLN3 CCNA2 SUSD4 MSR1 DAPK2 ADM CNKSR1 PPAN-P2RY11 DERL3 ABCA1 SKA3 WNT3 PTGFRN CEP112 KIF2C GZMK WDR74 TNFSF8 MATN2 IGSF9B ANO9 BUB1 TYMS FAM241B NUAK1 SAMD4A EXO1 PKMYT1 ARHGAP23 FOXP3 A2M VSTM2B ESPN TK1 PCLAF CCDC81 E2F1 ZSWIM3 BATF2 FCGR1A DACH1 HSPG2 MARCO OCA2 ZDBF2 TLR2 BMAL2 RORC LAMP3 IFI44 SIRPG SOCS1 DUSP14 H3C15 BNC2 SDC3 SH2B2 CEP170B CIMAP1B LTB IRF6 KIFC1 GNAL H2AC4 RGL1 PCDHGA9 PNOC GAS1 SIGLEC1 CDK1 LGALS3BP IL33R OLFML2B RUFY4 LIF SLAMF1 PRSS35 NCAPG TNFRSF25 JCHAIN TMEM163 AK4 CNKSR2 MELK BIRC5 TAS2R31 DDO DENND2B PMAIP1 GRB10 EPHB1 DOCK1 LAMC1 SCAMP5 PYCR1 C2CD4D APOBEC3B ANLN PPM1J B3GNT7

Column: Table4.xlsx-ATB_HC-gene_name
Genes (519): STX12 USP24 DNAJA2 AUP1 TOR1AIP1 TMEM11 PDHA1 LAMTOR2 SP140L LGALS1 HIF1AN GNB1L ARL6IP5 PYGB TMEM68 MAD1L1 TBC1D22A MYO18B DTD1 CD2 LCK LSM7 FAM3C UBE2N FGG ATP5F1E POLR2G CAMK1 DR1 BCL2L13 CTDP1 ISYNA1 SMARCA4 EXOC5 ABRACL EDC3 ZMPSTE24 NCAM1 RPS29 CZIB U2AF2 CYCS HSP90B1 POLDIP2 PUF60 BANF1 VIM CSTB RRM2B GALK1 RAB14 IGLL5 PITPNC1 AKR7A2 ADAM10 ERAP2 IFITM1 WRAP53 MT-CO3 HP GZMB KRT9 RPS28 AGO3 UFM1 PIKFYVE GPC4 TPT1 GUSB LYPLA2 SELENOO CTBP1 MYO5A SPCS3 DYNC1LI2 LPCAT3 MAPK3 XIAP PTK2B CISD2 NOC2L MTPN PDCL3 ARG1 KLRF1 SFT2D2 EEF1D MECP2 SRP19 HSP90AB1 INTS9 P4HB PPME1 EMC1 ATP5PD HMGN2 PIP4K2A MTCH2 TRAF3IP3 ATP6V1B1 SNRPD3 RCC1 VAT1 C3orf38 HSPA5 YWHAQ CLASP1 TARDBP RAB1B CYBRD1 TPM4 NQO2 TMPO MTHFR HMOX2 FTH1 PAPSS2 C5 FSCN1 VPS37A GDE1 DAD1 CALM1 SCYL2 CTSW LBP FUCA2 DENND2D EML3 RNASEH2A TOP1 VCP PANK2 UBE2L3 TNFAIP8 MOB3C CHID1 SRP68 CARD8 COPS5 PDCD6IP FARSA PNN RFFL RHOA SUPT5H S100A11 MIF KPNB1 GBP2 TBC1D23 MESD TBC1D17 RPA2 PRTFDC1 AKT2 TOR2A RBBP4 LRRC47 GOLPH3L RAVER1 MAP2K2 TSG101 PXN RPS6KA1 STIP1 TBC1D10C SERPING1 HRNR ASCC2 AGFG1 PLCG2 FKBP2 CALR NUCLEOLIN PSMD6 PSAP SMIM1 EMILIN1 FBXO3 PSMA4 CD3D TCEA1 NDUFS5 AMDHD2 ERP44 SKIC8 LYPLAL1 MED17 UBL5 CHURC1 MARK3 PSMC5 RIN3 PRDX5 BIN1 C4BPA RING1 LPCAT2 EEF1B2 PDXDC1 CCNK POGLUT3 UQCRB OSBPL9 FUS COX5B CRYZL1 ACTB BMS1 KHDRBS1 MORC3 HARS1 PDLIM5 TANGO2 PLCB2 TST TRAP1 PGK1 ATP1B3 NRDC PIP BIRC2 CNN2 RNF13 PLEKHA2 MLLT6 WDR20 OARD1 HNRNPH1 WASF2 IDH3B SMCHD1 CAMK2G ADK GCA EIF3J GTF2B DHX29 SPTAN1 SUB1 RBM8A LSM3 AASDHPPT CD6 TMEM167A UBE3A CRYZ HSPA14 CYBB ELP1 ATP5F1C APOD PON1 GRB2 GLO1 SRRM1 NUP37 GRK6 EEF1G XPO4 NASP ITIH1 SLA2 SAE1 DDX3Y LUC7L2 TIA1 TOM1 UQCRFS1 TOR1B HSPE1 PPBP REXO2 B2M RANBP9 HIKESHI ACOX3 RNF167 KIR3DL1 SLC14A1 DHRS7 YBX1 MANBA SERPINB1 NCBP2 C2CD5 GOT1 ALDH5A1 ANAPC7 HINT1 CD9 RPL31 MYL12A NMNAT3 PBDC1 IDI1 CAP1 NPEPL1 ARL8B DDX24 RRAGC ACTL6B HNRNPF ZC3H14 TRAPPC6B TMED3 ISG15 KYNU EEF1E1 NDUFB3 TUBB6 MBOAT7 SEC31A PSMD14 MTX2 MAPK1 MED18 SH3BGRL BRK1 FTL C1R IL16 ARHGDIA GTF2E1 FKBP4 HSD17B12 LIMA1 EIF3F RNH1 COPE PPP3CA DEFA3 WIPF1 NDUFS7 SSH3 WAS NCF4 SNX12 MAT2B MDH2 IVD ATG16L1 SAR1A CLU CTTN TBCEL CAPNS2 NUDC LRRC57 SSRP1 SLC16A3 AAAS UCHL3 BABAM2 TXNDC5 ELOC MYL6B BDH1 PDS5A SOD1 NSUN2 UBE2M IFT25 ACADS PDCD10 SEPSECS TFG SF3B2 MYL6 WIZ LSM4 HCK PAXX ANKS1A RCCD1 MYDGF PRKAG1 TMOD3 LSM8 AP1G2 GALC CRKL PWP1 DENND1C CNST WASHC5 PPP1R7 PRDX3 COX7A2 TDRKH CD109 UBE2K RPS21 PSIP1 ASMTL HEXB PITRM1 TXN PSTPIP1 ALDOA LRRIQ1 HEBP1 CSK THOC5 MS4A1 RABGGTB METAP1 GSTK1 APOB AGFG2 NIPSNAP2 MAP2K6 GOLGA2 ELANE TBC1D13 SERPINB6 NEK7 ST13 TSN STRIP2 GNAI3 ACOT8 C9 ARPC3 TAF4 STX7 TECPR1 TES FRMD8 ARID1A MAVS CPSF2 DOK1 ARMC10 MTMR2 ACAD8 S100A10 RAB6C ZNF727 LAMTOR3 ACOT1 NPM1 INTS14 TMC8 RPL11 SRP9 GAPDH PSMB1 TXNIP ACADVL RBM4 TGFBR3 FHL1 RAE1 NACA ECI2 LSM5 C16orf54 PEAR1 RAB4A PRKAA1 HDAC2 RANBP1 ITIH2 TRAPPC13 PTPA SASH3 TMX3 DENND3 SRPK2 DDX21 FAM120A DCXR PPP1R3D APAF1 CES1 PIP4P1 CDC37 LMF2 ATP6V1F IGBP1 EPS15 IPO7 SUSD1 NUTF2 VPS8 ANXA7 DOK2 ATP5F1D TMEM50A DSTN CD81 SHMT2 VPS35 SRSF2 INTS3 CNOT3 CBR3 HSP90AA1 PRKD2 ABI2 CCL5 ANP32A SPARC ARL1 ALG1 UBA3 VTN SYNJ1 IST1 HAVCR2 DNM2 RPS10 MRPL53 DDB2 DYNC1I2 F2 MT-ATP8

Column: Table4.xlsx-ATB_LTBI-gene_name
Genes (500): PPIB NRGN CD36 CALD1 HMGN1 OAS2 NDUFA9 UNC45A ADH5 NACA DPP8 RFFL PLXDC2 HPCAL1 SQSTM1 DDX24 ACSF3 MGAM PGGHG SHMT2 FAM3C RENBP LRRC47 PRKCH SNRPA PLEKHA2 RALA FCGR3A IFI16 LANCL1 LYPLAL1 PANX1 ACSL1 PCYT2 APOOL RBBP7 TSPAN9 AGO3 CAMK2G PTPRCAP CCS PSMD6 TIMM44 HSPA8 PIK3AP1 TOR2A PARVB HIF1AN CRYZL1 DYNLRB1 GLIPR1 LGALS8 ABCC4 ATP9A CES1 KIF2A PRKD2 SLAMF7 BSG ITGA2B SH2D1B RBM8A STAM NUP210 RPL34 DYNLL1 ELP2 UCHL5 LCP2 GNG2 POTEF SERPINB6 APOH PGM2 RBM12 PSMA3 RAB4A WDR20 GALNT2 IDH3G ITGB7 TMEM50A CREG1 GPATCH11 ATP2C1 STX12 GLYR1 PDK3 IKZF1 RAVER1 LHPP NDUFS3 SORL1 SH3KBP1 RFC5 SEC23B YWHAH DCAF7 COX6C SERPINB9 CAST EXOSC5 SERPINB1 SMIM1 XPO1 RPS6 VCL PACSIN2 RNF13 HMGB1 GRK6 H1-10 CA13 PHF23 GSK3B SH3GLB1 EIF2D GTF2E1 SND1 CDC73 PRKAG1 ALB CD2 EHD3 ADAM10 PGRMC2 PARP14 SERBP1 INTS9 C9 YARS1 ECH1 POLR2G BCL2L13 STX4 SRSF10 TMX3 CNPY2 LCP1 VTI1A PGAM1 STK4 MCTS1 RPS27 NME7 PPP1CA PRF1 NUBP1 LRRIQ1 PSMD11 CA5B SLC25A20 MANBA RAB1B ITIH2 MOB2 RRN3 CRIP1 FNTA PPM1F PELO BRAF FSCN1 NUP133 PCYOX1 APOO UFC1 TMEM258 CMTM6 CP TOR1B RBL2 RPS20 RPLP2 GYS1 ALDOC HIVEP3 DLAT SWAP70 TRIR MT-ATP6 MAP2K6 NSUN2 FKBP15 RIMOC1 SEC61A1 FUS LPCAT2 GBP1 LIMA1 FCN1 ACTL6B PBDC1 YWHAG SPTAN1 FHL1 NMNAT3 HNRNPA3 HSD17B12 FAM120B ATG9A NXF1 GLRX PDCD10 KLRD1 AKR1A1 NBAS ATP5MF PACS1 ITIH1 SRP19 GSTO1 CMIP SURF1 HDAC2 CELF1 DYNLL2 RNPS1 MAPRE3 PRTFDC1 SP1 ANKS1A TMEM68 LPCAT3 FERMT3 TNPO2 FBXO3 TRAPPC3 COQ6 KLRF1 ASMTL DYNC1I2 TMSB4X TUBA8 MAPRE1 SRP14 PPP4R2 RANBP9 CAVIN2 SELP TIA1 PHF5A AASDHPPT WAS ACOT8 MRPL43 TMEM167A UQCRQ RNASEL TBC1D10C TMED3 MRPS18B ARHGAP1 DDAH2 ATL3 WIPI1 MBOAT7 FH EXOSC10 ISOC1 F2 SMCHD1 NOL9 MRPS34 LBP NUCB1 RPLP1 LAMTOR3 PLXNA4 FKBP3 BIRC6 VMA22 NANS THAP12 SNRPB2 MYO9B ITGB3 TSC22D4 MBD2 PDXP MOGS NDUFS5 DNAJA2 CIAO2B ARHGAP30 SCFD1 SIN3A TNIP2 CNBP CLP1 RP2 CRBN CSNK2B CLPB HMOX2 CYBC1 VNN1 PLEKHF2 ACAD8 TUBA4A TOM1 MAP2K2 BCL2L1 PLS1 CHURC1 MIA2 FMR1 TARS1 TPMT CHMP7 MTMR3 CYBRD1 TM9SF3 C1orf35 MROH1 GNB1L GSN NAA10 NRDC ILK XPO4 NIPSNAP3A PDLIM5 CX3CR1 FNBP1 TXNDC9 HARS1 GOT1 IL18R1 ZMPSTE24 OPTN HSPA1A MTHFR MED17 RAB1A PPP2R5A BIN2 PYCR3 TPM3 SUSD1 GATD1 TBC1D1 PSMC6 ACO1 GABPB1 DENR CCDC93 PLCG1 SIPA1 PRPSAP2 LDHB MAGT1 DOK1 ANPEP CS ZYX CNN2 DNM1L PYGB BLM PLEKHF1 FN3K RSU1 TST RCC2 TNFSF14 ACTG1 FKBP8 LDHA PSTPIP2 NPEPL1 NHERF1 HMGB2 SUPT5H PECAM1 LIMD2 HRNR MARK3 LAT ARL2BP UBE2L3 TGOLN2 ASAH1 ITGB1 RNASEH2A TRAF3IP3 PREB AHCYL2 PTPA METTL3 EZR ACTB PPP3CA GOLPH3L EIF3J CHKB POLR2E HADHB TBCA VPS25 NRF1 MAPRE2 LIMS1 CST7 ARPC5 RCN2 ASCC2 SH3BGRL3 CCT3 NSDHL GABPA DDX42 LYAR MTX2 DAD1 TRAF2 HMGCL SIGIRR ARHGDIA ALDOA AKR7A2 RECQL FTL BLMH LRRFIP1 CISD1 VSIR HMGN2 CAP1 APOC3 LIPA CLINT1 RBM4 RPS27L ARFGEF2 TBC1D17 TDRKH ABRAXAS1 PABPC4 TTN GTF3C3 GPC4 PDLIM2 NECAP2 PGM1 M6PR ARID1A IDE ARG1 H1-2 HMGN4 TIMP1 PRDX5 PIN1 RPL38 CSE1L HTATSF1 PGK1 SSB ELP6 RGS3 SYNGR2 TUBB3 MANF CYRIA RPL36A NPC1 FYB1 DTD1 SLC2A3 LPCAT1 CAPZA2 VASP TALDO1 METAP2 AK3 C17orf75 TYK2 HM13 PPP1R12A NUP54 YWHAZ DSTN MCCC1 NAGK SNRPG RABGGTB TLN1 NEDD9 RBM15 DNAJC19 TBC1D24 NUP37 GATAD2A METAP1 LCMT1 RAB11B LTA4H PGLS ATP5F1D

Column: Table4.xlsx-LTBI_HC-gene_name
Genes (622): NAGK DDAH2 SPATA13 ANAPC7 LY75 NUDT21 ITGB3 GLO1 NOP58 CSTF2 COX5B SUB1 NUDT5 FUCA1 NUCB1 NUDC CD81 MAP3K2 TSC22D4 CDCA2 SOD1 RABL3 PSMD3 MCTS1 PIN1 TDRKH RPS27A SEC61A1 CD6 RPL36 STAM VNN1 DPP8 SUGT1 TPM4 NCEH1 CTDP1 PDCL3 PTPRCAP EIF3I PIGK PTGES2 MAPK3 BIN1 IKZF1 COPS7B ACSL1 PPCS LPXN M6PR KTN1 TAPBP CTTN CSTB PPP1R12A RHOT2 ERP44 SUCLG1 MMRN1 KPNB1 IGLL5 AIMP1 PSIP1 ITGA11 ACOX3 PDS5A POLR2C PSMD14 TAF5 PSMA4 PTBP1 FNBP1 HNRNPL TRIM56 GALT CD74 EIF2S1 CAPNS2 MICU1 LAMTOR3 DCTN5 MT-CO3 PDLIM1 HEXB MTMR2 TBC1D22A LANCL1 MPV17 FGA HNRNPF CCDC9 GAPDH CAMK2G STRIP2 GMPPA ARL8A NAPA NQO2 NDUFA7 RAD23B SPARC TBC1D13 ARHGDIB TMEM11 PON1 UCHL5 SNRPG VAMP8 PGD FGG SPCS3 RPL21 TALDO1 CRKL YWHAG NSDHL PPM1G WRAP53 RPS27 RALA DDX21 KCTD10 MTPN DENR TMPO NME7 LAMTOR2 TXNDC5 EFHD2 DIS3 SNX12 EEF1G ECHDC2 PELO FKBP4 RDH14 SRSF1 CES1 GCHFR LEMD2 IGF2R EPS15 SNRPA NRGN VPS25 COPE PLS1 SMARCA5 PPIG LPCAT1 BAD AIMP2 MYDGF SORL1 ARHGEF7 RPS29 RBM15 LASP1 TRIR DIAPH1 GCLM GPC4 CCS RPS27L CZIB GATAD2A MAT2A ACTR10 MAPRE2 C2CD2L HDAC2 TGFBR3 TMEM258 TMED7 STAU2 DNAJC19 ELOC ITGB5 TPM3 MRE11 UROD TTC4 TNFSF14 VSIR CDC37 PHF23 FLOT1 TBCA OGFR EXOSC8 VMA22 SNRPD3 SUSD1 CALR NHERF1 TYMP SRP14 MRPS23 OXSR1 ALDH5A1 VASP RAN RGS3 P4HB C17orf75 TAF4 EIF5 RINL GALK1 ANXA5 CLIP1 PACS1 MRPL37 PPP1CC BTN3A2 ELP6 RASA2 HSPA8 DMTN SERPINB1 BIN2 PWP1 SKP1 IVNS1ABP C3orf38 YWHAQ CNBP ATP5F1B EIF3M EIF3K CBR4 HSPA5 FKBP2 PSMC5 CFL1 MYL6 PSME2 NDUFS5 GSTO1 YWHAB HSPH1 PPP1CA FKBP3 TCEA1 PARVB PUS10 SNX1 RGS19 HSPA1A USP28 YWHAZ PNP PSMB1 CPSF2 IDI1 ELMOD2 RPS21 ACAA2 ACSF3 NUDT1 MYL12A CNOT3 DDX27 FNTA TMOD3 SH3BGRL3 FAM169A DYNLL1 CC2D1B S100A11 PPM1F EXOC8 WDR20 PRKAA1 HPCAL1 COPS4 PPBP FKBP15 GFPT1 PLRG1 SAP130 NME2 PDHA1 PSMD11 GOLGA2 IDH3B TFG RRM2B RRAS VPS35 IVD BAG2 PIP4K2A ST13 IDH3G SUPV3L1 COG6 SYTL4 UBE2K PCYOX1 UQCRFS1 RPLP2 NACA ACIN1 COTL1 MVD SEC31A NDUFA9 LSP1 EIF2B2 SF3B2 DBNL ANP32B SIRT2 SRSF10 GLUL KCMF1 ICAM3 RCC1 HNRNPH1 RPL31 NUP133 GPI VIM ZYX TXNIP BCL2L13 DHTKD1 MTA2 EXOC5 IFT25 SFXN1 PIP4P1 RPUSD2 LIMD2 PPP2R2A ERCC1 UBE2V1 ILF2 CD59 C1QBP ISOC1 RPS12 CAVIN2 PF4V1 ARRB1 PABPC4 SLC4A1 EED KHSRP CAPN7 CFH DPYSL2 GMFG PAXX TARS1 CISD2 RPL17 AGK PDXP RHOC GTF2B PYCR3 ADH5 CHCHD2 ARHGDIA RRN3 SLAMF7 RNASEL GALC STIP1 ZNF207 NDUFA8 HSPE1 SQSTM1 APOC3 ACYP1 CCDC14 WASHC5 EVI2B CALD1 U2AF2 HCLS1 CHUK DENND3 ATP5F1C CRBN HADHB ARHGAP30 CBX5 RNF13 FTH1 BLM PARK7 ARHGAP1 IQGAP1 PBDC1 CREG1 CAD INTS14 BRK1 PSAP CANX HMGB2 SERPINB8 HNRNPUL1 DECR1 UBR1 RPS3 CETP PRF1 GPATCH11 PSMA3 BLOC1S4 TRAPPC13 ALDOC NUP54 PGGHG GDI1 AP1G2 RPS28 FARSA SUMO2 EIF3D CBFB SLC25A1 KNG1 CA13 CHMP4B HAVCR2 DHX29 GLRX DNAJC8 BID ATP5F1D CAPZA2 WBP11 DDX3X GSTZ1 WIPF1 RPS20 EDC3 HCFC2 TTN CC2D2B DR1 RING1 SPTLC2 USE1 MED17 ASAH1 LRRFIP1 WDFY1 ABRACL CAST SP1 GIMAP7 VPS8 CELF1 CRIP1 CPNE1 IGBP1 CMTM3 PGRMC1 NDUFS7 THBS1 EIF3J SELENOO REXO2 PPP4R2 ATG13 HTATSF1 MGAM LDHB RNPS1 MYL9 CALM1 PSMD5 PRCP ATP5PO NSUN5 CCL5 HBE1 GABPB1 SEC23B RABIF SRP9 ELP2 LSM7 TGOLN2 CDC23 EIF3H SSRP1 COQ6 VTI1A ACADS ACTG1 GRB2 NOL9 MESD TMSB4X HDAC1 RPL13A ATP5PD BLOC1S5 AOAH PGM1 PWP2 ISY1 ALG1 H3C15 UFC1 ABRAXAS1 GPRIN3 ERAP2 YBX1 ARFGAP1 MAVS HMGB1 GUSB HSPA14 PPP4C F5 GSTK1 CLIC1 ARL2BP MAPRE1 IPO7 PDLIM2 PPIL1 IL16 SH3BGRL FABP5 EEF1B2 GTF2A2 SCRN1 HNRNPDL SASH3 ISYNA1 MANF AHNAK TUFM SCYL2 ITGB1 YWHAE DIDO1 THOC6 BLOC1S1 PPARD ACTB C1R WDR70 MRPS18B RBBP9 HP RPS10 YWHAH RBM12 CST7 METTL3 SERPING1 MAN2B1 TM9SF3 PAFAH2 SYTL3 SH3KBP1 TRIM5 HMGCL EIF4A2 TMEM43 PLXDC2 NASP SIGIRR GFM1 CYB5A CLASP1 MMUT NDUFS3 APPL1 GABPA ZNF727 RBL2 YARS1 MOB3C SHPK TARDBP RPL38 ACSS2 SNRPD1 BANF1 RAB31 PPIB GRK6 RANBP1 SIRT5 HMGN1 NPM1 LSM5 LAMP1 NDUFV2 NPTN PANX1 CPT2 TMSB10 NIPSNAP2 TXN PF4 HSPA4 ZNF326 FMR1 MYL6B IRF2BP1 ABHD14B NRF1 LSM12 RAB1A NR2C2AP MRPL43 MTCH2 LCP2 PHF5A FMC1
